Gene lists read by software from the paper's tables and supplementary files (Rummagene). Names were converted to human gene symbols, whatever the organism studied; row order is not kept.

Genes (169): ADCYAP1, ADRB1, AHRR, ANKLE2, APBB3, ARL5C, ATP11A, ATP2B4, ATP4A, BAIAP2, BARHL1, BCAN, BCL3, BCOR, BHLHE40, BLMH, BMP6, BRD1, BST1, C1QL3, C1orf174, C8orf34, CACNA1A, CACNA1B, CACNA1C, CACNG3, CAMK1D, CASZ1, CCDC102A, CCDC181, CDH24, CDO1, CILP2, CLDN11, CMIP, CMTR1, COL18A1, CTPS1, CTSK, CYP1A1, CYP1B1, DDX3Y, DLK1, DLX1, DNMT3A, DRD4, EBF1, EBF3, EEPD1, EGFR, ELOVL2, EN1, FAM13C, FBP1, FBXL4, FEZF2, FGF6, FOXG1, GATA2, GDF6, GJD2, GLS2, GNA12, GREM1, GRIA2, HDAC4, HEPHL1, HMOX2, HOXA7, HOXA9, HOXB8, HOXC4, HOXD10, HOXD11, HOXD12, HOXD9, HTRA3, INPP5A, IQCE, IQSEC1, IRAK2, ITPR1, KCNN4, KDM5D, KHSRP, KRR1, KRT5, LHX5, LHX6, LHX8, LIMD2, LMF1, LMNA, LMX1A, LRBA, LTBP4, MAST4, MIIP, MLNR, MXRA7, NADSYN1, NBEAL2, NCOR2, NECAB1, NEUROD1, NHERF2, NKX2-6, NOTCH1, NXNL1, OTX2, PACRG, PAX3, PAX6, PAX9, PCBD2, PCDHGA4, PDE9A, POLK, POU2F2, PRLHR, PRTG, PTDSS1, PTGDS, PTPRN2, PTPRU, RAI1, RBMY1F, RNF39, RPS4Y2, SCARA5, SCT, SDK1, SENP6, SH2B1, SIM1, SKI, SLC26A1, SORBS1, SPG7, STAG3, SUPT6H, TBC1D15, TBCD, TBX15, TBX20, TBX4, TBX5, TLX3, TNFRSF8, TNK2, TNRC18, TNRC6C, TOLLIP, TP73, TRH, TRMT61A, TSPY1, TTC28, UNK, UTY, VOPP1, WNT6, WNT7A, WT1, YTHDF3, ZFY, ZIC1, ZIC5, ZNF529
Column: mmc2.docx-0-Name
Caption: Supplementary Tables

Genes (70): ADCYAP1, ADRB1, AJUBA, ARL5C, ATP4A, BARHL1, BCAN, BST1, CACNA1B, CCDC181, CDO1, CILP2, COL18A1, DDX3Y, DLK1, DLX1, DRD4, ELOVL2, EN1, FBP1, FEZF2, FOXG1, GATA2, GDF6, GREM1, HOXA7, HOXA9, HOXB8, HOXC4, HOXD10, HOXD12, HOXD9, IRAK2, IRF4, KRT5, LHX5, LHX8, LMX1A, MIIP, NECAB1, NEUROD1, NKX2-6, NOTCH1, OTX2, PAX3, PAX6, PAX9, PCDHGA4, PDE9A, POLK, PRLHR, PTPRN2, RBMY1F, RPS4Y2, SCARA5, SIM1, SNRPN, STAG3, TBX15, TBX20, TBX4, TBX5, TLX3, TP73, TRH, TSPY1, UTY, WNT6, ZIC1, ZNF529
Column: mmc2.docx-1-Name
Caption: Supplementary Tables

Genes (151): ADCYAP1, ADRB1, AHRR, ANKLE2, APBB3, ARL5C, ATP11A, ATP2B4, ATP4A, BAIAP2, BARHL1, BCAN, BCL3, BCOR, BHLHE40, BLMH, BMP6, BRD1, BST1, C1QL3, C1orf174, C8orf34, CACNA1A, CACNA1B, CACNA1C, CACNG3, CCDC102A, CCDC181, CDH24, CDO1, CILP2, CLDN11, CMTR1, COL18A1, CTSK, CYP1A1, CYP1B1, DDX3Y, DLK1, DLX1, DNMT3A, DRD4, EBF1, EBF3, EEPD1, EGFR, ELOVL2, EN1, FAM13C, FBP1, FEZF2, FGF6, FOXG1, GATA2, GDF6, GJD2, GLS2, GNA12, GREM1, GRIA2, HDAC4, HMOX2, HOXA7, HOXA9, HOXB8, HOXC4, HOXD10, HOXD11, HOXD12, HOXD9, HTRA3, INPP5A, IQCE, IQSEC1, IRAK2, ITPR1, KCNN4, KDM5D, KHSRP, KRR1, KRT5, LHX5, LHX6, LHX8, LIMD2, LMF1, LMNA, LMX1A, LRBA, MAST4, MIIP, MXRA7, NADSYN1, NBEAL2, NCOR2, NECAB1, NEUROD1, NKX2-6, NOTCH1, NXNL1, OTX2, PACRG, PAX3, PAX6, PAX9, PCBD2, PCDHGA4, PDE9A, POLK, POU2F2, PRLHR, PRTG, PTDSS1, PTPRN2, PTPRU, RAI1, RBMY1F, RPS4Y2, SCARA5, SCT, SDK1, SENP6, SH2B1, SIM1, SKI, SORBS1, STAG3, SUPT6H, TBC1D15, TBX15, TBX20, TBX4, TBX5, TLX3, TNRC18, TOLLIP, TP73, TRH, TRMT61A, TSPY1, TTC28, UNK, UTY, WNT6, WNT7A, WT1, YTHDF3, ZFY, ZIC1, ZIC5, ZNF529
Column: mmc2.docx-2-Name
Caption: Supplementary Tables

Genes (46): ADCYAP1, ADRB1, ARL5C, ATP4A, BARHL1, BCAN, BST1, CACNA1B, CCDC181, COL18A1, DDX3Y, DLK1, DLX1, DRD4, FBP1, FEZF2, FOXG1, GATA2, HOXA7, HOXC4, HOXD10, IRAK2, LMX1A, MIIP, NECAB1, NKX2-6, NOTCH1, OTX2, PAX9, PDE9A, PRLHR, PTPRN2, RBMY1F, RPS4Y2, SIM1, STAG3, TBX15, TBX20, TBX5, TP73, TRH, TSPY1, UTY, WNT6, ZIC1, ZNF529
Column: mmc2.docx-4-Unnamed_1; mmc2.docx-5-Unnamed_1
Caption: Supplementary Tables

Paper: PMC4563135
